Gene lists read by software from the paper's tables and supplementary files (Rummagene). Names were converted to human gene symbols, whatever the organism studied; row order is not kept.

Genes (281): ABCA1, ACSL1, ACTA2, ACTG1, ADAM19, ADORA3, AEBP1, AIF1, ALDH1A3, ALOX5AP, AMIGO2, ANTXR1, ANXA1, ANXA2, ARFRP1, ARHGDIB, ARHGEF6, ARL6IP5, ATP6V0E1, ATP6V1B1, ATP6V1C1, ATP8B4, AZIN1, BASP1, BCL2A1, BHLHE40, BICC1, C1QA, C1QB, C1R, C1S, C3, C3AR1, C5AR1, CALD1, CCL2, CCL4, CCL8, CCN1, CCN4, CCR1, CD14, CD163, CD300A, CD44, CD53, CD68, CD84, CD86, CDCP1, CDH11, CH25H, CLEC2B, CLEC7A, CNN2, COL10A1, COL11A1, COL1A1, COL1A2, COL3A1, COL5A1, COL6A2, COL6A3, COL8A1, COLEC12, CSF1R, CSF2RB, CSGALNACT2, CTSB, CTSK, CXCL12, CYBB, CYTIP, DAB2, DCN, DEPP1, DERL1, DOCK10, DPYD, DRAM1, DUSP1, ECM1, EGR1, EMP1, EMP3, EPB41L3, EPYC, ETV1, EVI2A, EVI2B, F13A1, FAP, FAS, FBN1, FCER1G, FCGR2A, FCGR2B, FCGR2C, FCGR3B, FGL2, FILIP1L, FKBP15, FMO1, FMO2, FN1, FOS, FPR1, FPR3, FTH1, FZD1, GADD45A, GADD45B, GALC, GAS2L1, GBP2, GFPT2, GIMAP4, GLIPR1, GLRX, GLT8D2, GPNMB, GPR183, GPX3, HBEGF, HCLS1, HEPH, HLA-DMA, HLA-DPA1, HLA-DPB1, HLA-DQB1, HMOX1, HNMT, HOPX, HPGDS, HS3ST1, HTRA1, IFFO1, IL10RA, IL15, IL1B, INHBA, INPP4B, ISLR, ITGA5, ITGAM, ITGB2, KAT2B, KHDRBS3, KLF6, KLF7, KLK10, KLK6, KLK7, KLK8, KRT23, KRT6A, LAIR1, LAPTM4B, LAPTM5, LCP2, LEPROT, LGALS1, LILRB1, LMNA, LUM, LY86, LY96, MAF, MAPK9, MARCO, MEF2C, MFSD1, MINDY2, MMP19, MMP2, MNDA, MPP1, MRC1, MS4A4A, MS4A6A, MSN, MSR1, MTDH, NAGA, NCF2, NCOA2, NNMT, NOX4, NPL, NT5E, NTM, OLFML1, OLFML3, OSMR, PAPOLA, PCDH7, PDCD6IP, PDE4DIP, PDGFC, PDGFRA, PDLIM3, PDP1, PICALM, PLAU, PLAUR, PLEK, PLXNC1, PMP22, PRKAR1A, PTGER2, PTGIS, PTPRC, PTPRG, QPCT, RAB31, RAD21, RCAN1, RGCC, RGS1, RHOA, RNASE1, RNASE6, RNF14, RPS27L, RRAS, RTN2, RUBCNL, RUNX1, S100A8, S100A9, SAMSN1, SCG2, SERPINA3, SERPINE1, SFRP4, SLA, SLC11A1, SLC16A3, SLC25A32, SLC2A5, SLCO2B1, SMARCD2, SPARC, SPOCK1, SPP1, SPTLC2, SRGN, SRPX2, STK17B, TAGLN, TFAP2C, TGFBI, TGFBR2, THBS1, THBS2, TLR1, TLR2, TLR4, TLR7, TM4SF1, TM6SF1, TMBIM1, TMEM158, TPM1, TRAM1, TREM1, TREM2, TYROBP, UGP2, VCAM1, VCAN, VDR, VGLL1, VNN1, VSIG4, WIPF1, WWC1, XBP1, YWHAZ, ZEB2, ZFP36
Column: jgo-34-e47-s005.xls-jgo-34-e47-s005-Unnamed_1
Caption: genes (380 probes) were highly expressed (FDR q < 0.05) in the MT type (**Table S3**)  Table S3Highly expressed genes in the mesenchymal transition type

Paper: PMC10323300
